Paper: PMC7343797
Source: Rummagene, which extracts columns of genes from supplementary tables. Genes are given as human symbols even where the study used another organism, and not in the table's order.

Column: 41598_2020_68143_MOESM1_ESM.docx-1-Protein_code
Caption: Among HIV(+), 33% were already receiving an anti-retroviral treatment (ART) regime: 53/**1**  Supplementary Information 1 (DOCX 112 kb)
Genes (130): A1BG, A2M, ACTB, ADIPOQ, AFM, AGT, AHSG, ALDOA, AMBP, APCS, APOA4, APOB, APOC1, APOC3, APOC4, APOD, APOE, APOH, APOM, AZGP1, B2M, BCHE, C1QA, C1QC, C1R, C1RL, C1S, C2, C3, C4A, C4B, C4BPA, C4B_2, C5, C6, C7, C8A, C8B, C8G, C9, CA1, CA2, CAT, CD14, CD44, CD5L, CFD, CFH, CFHR1, CFHR2, CFI, CLEC3B, CP, CPB2, CPN1, CPN2, CRP, CST3, ECM1, F10, F12, F2, F5, FCGR3A, FCN2, FCN3, FETUB, FGB, GC, GP1BA, GPX3, GSN, HBA1, HBA2, HBB, HBD, HBG1, HGFAC, HPR, HPX, HRG, HSP90AA1, ICAM1, IGLL5, ITIH1, ITIH2, ITIH4, JCHAIN, KLKB1, KNG1, KRT1, LBP, LCAT, LCP1, LDHB, LGALS3BP, LRG1, LUM, LYVE1, LYZ, MASP1, ORM2, PGLYRP2, PIGR, PLG, PON1, PPBP, PRDX2, PROS1, PROZ, PZP, RBP4, S100A8, S100A9, SAA1, SAA4, SELL, SERPINC1, SERPIND1, SERPINF1, SERPINF2, SERPING1, SHBG, SPP2, THBS1, TRIM33, TTR, VASN, VTN, VWF
